Paper: PMC7794015
Source: Rummagene, which extracts columns of genes from supplementary tables. Genes are given as human symbols even where the study used another organism, and not in the table's order.

Column: fchem-08-580489.nxml--WAMSCs
Caption: The 12 water absorption bands - WAMACS in the NIR range are presented in **Table 3**  Water absorption pattern in NIR rangeC1C2C3C4C5C6C7C8C9C10C11C12
Genes (8): C12orf57 C2 C3 C4A C5 C6 C7 C9
